Paper: PMC6322539
Source: Rummagene, which extracts columns of genes from supplementary tables. Genes are given as human symbols even where the study used another organism, and not in the table's order.

Column: v1.xml-Table_1-Unnamed_0
Genes (21): ADM, CALCB, CALCRL, GAL, GALR1, GALR2, GALR3, IL1B, MC2R, NPY, NPY1R, NPY5R, POMC, RAMP2, RAMP3, SST, SSTR1, SSTR2, TAC3, TAC4, VIPR2
